Paper: PMC10182308
Source: Rummagene, which extracts columns of genes from supplementary tables. Genes are given as human symbols even where the study used another organism, and not in the table's order.

Column: main.nxml--Mutated_gene_n
Caption: Of the 61 aCML/CNL cases, 53 had an NGS myeloid panel performed (**Table 2**)  Molecular characterization by NGS in 53 patients with aCML or CNLASXL1BCORL1CBLCEBPACSF3RDNMT3AETV6EZH2FLT3IDH2JAK2KITKMT2AKRASMPLNF1NRASPTPN11RAD21RUNX1SETBP1SF3B1SRSF2STAG2TET2U2AF1ZRSR2
Genes (27): ASXL1 BCORL1 CBL CEBPA CSF3R DNMT3A ETV6 EZH2 FLT3 IDH2 JAK2 KIT KMT2A KRAS MPL NF1 NRAS PTPN11 RAD21 RUNX1 SETBP1 SF3B1 SRSF2 STAG2 TET2 U2AF1 ZRSR2
